Gene lists read by software from the paper's tables and supplementary files (Rummagene). Names were converted to human gene symbols, whatever the organism studied; row order is not kept.

Genes (142): ABCA1, ABCA8, ABCB11, ABO, ACAD11, ADH5, AKR1C4, AMPD3, ANGPTL1, ANGPTL3, ANGPTL4, ANGPTL8, APOA1, APOB, APOE, ARL15, ASAP3, ATG7, BRAP, BRCA2, CAPN3, CETP, CILP2, CITED2, CMIP, CMTM6, COBLL1, CPS1, CSNK1G3, CTF1, CYP26A1, CYP7A1, DAGLB, DLG4, DNAH11, EHBP1, ERGIC3, EVI5, FAM117B, FAM13A, FN1, FRK, FRMD5, FTO, GALNT2, GCKR, GPAM, GPR146, GSK3B, HAS1, HBS1L, HFE, HMGCR, HNF1A, HNF4A, HPR, IKZF1, ILRUN, INSIG2, INSR, IRF2BP2, IRS1, JMJD1C, KAT5, KCNK17, KLF14, KLHL8, LACTB, LCAT, LDLR, LDLRAP1, LILRA3, LIPC, LIPG, LPA, LPL, LRP1, LRP4, LRPAP1, MAFB, MAP3K1, MC4R, MET, MLXIPL, MPP3, MSL2, MTARC1, MTMR3, MVK, MYLIP, NAT2, NPC1L1, NYNRIN, OR4C46, OSBPL7, PABPC4, PCSK9, PDE3A, PDXDC1, PEPD, PGS1, PHLDB1, PINX1, PLA2G6, PLEC, PLTP, PPARA, PPP1R3B, PXK, RAB3GAP1, RAF1, RBM5, RSPO3, SBNO1, SCARB1, SETD2, SLC39A8, SMIM20, SNX13, SNX5, SORT1, SOX17, SPTLC3, SPTY2D1, ST3GAL4, STAB1, STARD3, TIMD4, TMEM176A, TOM1, TOP1, TRIB1, TRPS1, TTC39B, TYW1B, UBASH3B, UBE2L3, UGT1A1, VEGFA, VLDLR, ZNF648, ZNF664
Column: peerj-05-3187-s002.xlsx-Replication-Unnamed_0
Caption: variants. Additional information regarding the pre-phasing and imputation process can be found in the **File S1**  Comparison of loci previously reported as significantly associated with HDL, LDL, TC, or TG from the Global Lipids Genetics Consortium: http://csg.sph.umich.edu//abecasis/public/lipids2013  Click here for additional data file

Paper: PMC5417062
